Paper: PMC3626801
Source: Rummagene, which extracts columns of genes from supplementary tables. Genes are given as human symbols even where the study used another organism, and not in the table's order.

Column: 1755-8794-6-4.nxml--Frontal_cortex
Caption: Finally, we list genes that showed the strongest intramodule connectivity (>.**7**)  Common genes correlated with neurocognitive impairment in AD and HIVUp with impairmentCTDSP2SASH1FBXW12HIPK2CASC3CEP350PGFHS1BP3Down with ImpairmentSCG5VDAC1KIAA1279PFDN4MDH1ATP5G3DYNC1I1PCMT1TOMM20KLC1NDFIP1KIFAP3THYN1GOT1TBC1D9UCHL1ACTR10CISD1SMAP1C14orf2PEX11BSLC4A1APCOPS4ITFG1GLOD4DNAJA2SUCLA2NDUFB6EBNA1BP2TUBA4AHINT1ATP6V1E1GUCY1B3ATP5HGPIBEX1
Genes (6): C8orf48, GINS1, IFT38, EFTUD2, ATAD3B, ACADM

Column: 1755-8794-6-4.nxml--Unnamed_3
Genes (8): COQ10A, RHOJ, PCDHB6, GINS2, SRSF1, TP53BP2, FECH, CADM1

Column: 1755-8794-6-4.nxml--Unnamed_6
Genes (12): PAXX, CHST12, PASK, GNAZ, FBXL13, GRK6, ARHGAP22, NIPSNAP3A, ID2, DAP, CHADL, ADO

Column: 1755-8794-6-4.nxml--Gene_probe
Genes (44): VDAC1, KIFAP3, UCHL1, HS1BP3, HIPK2, HINT1, SMAP1, SUCLA2, KIFBP, DYNC1I1, NDFIP1, MDH1, CTDSP2, ATP5MJ, ITFG1, CISD1, ATP6V1E1, PCMT1, GUCY1B1, SCG5, TBC1D9, BEX1, SLC4A1AP, ATP5MC3, PGF, KLC1, CASC3, ATP5PD, NDUFB6, THYN1, DNAJA2, GPI, GOT1, TOMM20, FBXW12, EBNA1BP2, ACTR10, PEX11B, PFDN4, TUBA4A, COPS4, SASH1, GLOD4, CEP350
